Paper: PMC7356668
Gene lists read by software from the paper's tables and supplementary files (Rummagene). Names were converted to human gene symbols, whatever the organism studied; row order is not kept.

Column: plants-09-00757.nxml--Up_Down
Caption: most of the DEGs involved in the PI3K/Akt pathway were down-regulated by AL treatment (**Table 2**)  Abeliophyllum distichum leaves extract induces differentially expressed genes involved in the phosphoinositide 3-kinase (PI3K)/Akt signaling pathwayUpCDKN1ANR4A1DownBCL2PDGFCIGF1IGF1RITGA2TNNLAMA4PIK3R1ITGB3TNCLPAR3PDGFDPPP2R2BAkt3ITGB8THBS2KDRYWHAE
Genes (19): BCL2 CDKN1A IGF1 IGF1R ITGA2 ITGB3 ITGB8 KDR LAMA4 LPAR3 NR4A1 PDGFC PDGFD PIK3R1 PPP2R2B THBS2 TNC TNN YWHAE
